Source: Rummagene, which extracts columns of genes from supplementary tables. Genes are given as human symbols even where the study used another organism, and not in the table's order.

Genes (7): SIRT5, CPT1A, SIRT7, EP300, GAPDH, STAT3, KAT2A
Column: CTI2-14-e70048-s001.docx-0-Name

Paper: PMC12263510
